Paper: PMC10835456
Source: Rummagene, which extracts columns of genes from supplementary tables. Genes are given as human symbols even where the study used another organism, and not in the table's order.

Column: mmc1.docx-2-Gene_Symbol
Genes (210): AR, ARID3A, ARNT, ATF2, ATF3, BATF, BCL11A, BCL3, BCOR, BHLHE40, BMI1, BRCA1, BRD2, BRD3, BRD4, CBFB, CBX3, CBX8, CDK7, CDK8, CDK9, CDX2, CEBPA, CEBPB, CHD1, CLOCK, CREB1, CREBBP, CTCF, DDX5, E2F1, E2F2, E2F3, E2F4, E2F6, E2F7, EBF1, EGLN2, EGR1, ELF1, ELK3, EP300, ERG, ESR1, ESR2, ETS1, ETS2, ETV1, ETV5, EWSR1, EZH1, FLI1, FOS, FOSL1, FOSL2, FOXA1, FOXA2, FOXG1, FOXM1, FOXO3, FOXP1, GABPA, GATA1, GATA2, GATA3, GLI2, GMEB2, GTF2B, GTF2I, HCFC1, HDAC1, HDAC2, HIF1A, HNF4A, HNF4G, HOXA6, HSF1, IRF1, IRF3, IRF4, JUN, JUNB, JUND, KAT5, KDM1A, KDM4A, KDM4C, KDM5B, KLF1, KLF4, KLF5, KLF9, KMT2B, LMNB1, LMO2, LYL1, MAX, MAZ, MBD3, MECOM, MED1, MED12, MEF2A, MEF2C, MTA3, MXI1, MYB, MYC, MYH11, MYOD1, NANOG, NFAT5, NFE2, NFIC, NFYA, NFYB, NIPBL, NKX2-1, NOTCH1, NR2F2, NR3C1, NRF1, NRIP1, PAX5, PBX1, PBX3, PGR, PHF8, PML, POLR2A, POU2F1, PPARG, RAD21, RARA, RB1, RBBP5, RBCK1, RBL2, RBPJ, RCOR1, RELA, REPIN1, REST, RFX5, RNF2, RUNX1, RUNX1T1, RUNX2, RUNX3, RXRA, RXRG, SAP30, SIN3A, SMAD1, SMAD3, SMAD4, SMARCA4, SMARCB1, SMARCC1, SMC1A, SMC3, SOX2, SP1, SP2, SP4, SPI1, SRC, SRF, STAG1, STAT1, STAT3, STAT5A, STAT5B, SUMO2, SUZ12, TAF1, TAF3, TAF7, TAL1, TBL1XR1, TBP, TBX21, TCF12, TCF21, TCF3, TCF7L2, TEAD4, TFAP2A, TFAP2C, TFAP4, TFDP1, THAP1, THAP11, TP53, TP63, TRIM28, UBTF, USF1, USF2, VDR, VEZF1, WDR5, YY1, ZBTB10, ZBTB7A, ZEB1, ZNF143, ZNF263, ZNF384, ZNF92
